Paper: PMC5210650
Gene lists read by software from the paper's tables and supplementary files (Rummagene). Names were converted to human gene symbols, whatever the organism studied; row order is not kept.

Column: gkw971.nxml--Gene_Variant
Caption: The top **1**  Top genes and variants viewed in the ExAC browserPCSK9BRCA1BRCA2CFTRFBN1TP53TTNMYH7MYBPC3SCN5Ars113993960rs1799966rs11571833
Genes (10): BRCA1, BRCA2, CFTR, FBN1, MYBPC3, MYH7, PCSK9, SCN5A, TP53, TTN
